Paper: PMC11686410
Source: Rummagene, which extracts columns of genes from supplementary tables. Genes are given as human symbols even where the study used another organism, and not in the table's order.

Column: DataSheet1.pdf-7-Target
Genes (14): CD19, CR2, FAS, TFRC, CD38, NCAM1, CD14, SPN, CD4, CD86, CD24, NT5E, SDC1, CD27
